Paper: PMC8523066 (part 3 of 6)
Source: Rummagene, which extracts columns of genes from supplementary tables. Genes are given as human symbols even where the study used another organism, and not in the table's order.

Column: pcbi.1009459.s010.csv--Unnamed_68
Caption: **S4 Table**  The DICE Clusters.The gene clusters derived from the DICE dataset created by the GECO metric.(CSV)  Click here for additional data file
Genes (84): MYCL, SNX14, HBS1L, FBLN7, ABO, SPPL2A, ALMS1, ISCU, TEP1, PHF5A, FAM162A, ABT1, PALD1, CCDC90B, TMED3, NRIP3, SMAD2, QNG1, DAB1, SLC17A5, ECE1, PPP1R9A, VSIR, ACMSD, ASL, AK5, GARNL3, NOMO2, IL18, GLT8D2, CHRNB2, ULBP3, RPS10, GCC1, ERICH3, CYB5R5, PPIH, ATP6V0C, TMOD3, OR2AP1, PARL, COQ3, DYNC1LI2, HSPB1, SNTB2, ALAD, PRXL2C, CD2, KLC4, LONRF1, HAUS8, MRPS22, GALNT11, RABAC1, CYB5A, RALGPS1, RGS9, COL11A2, DMTN, ZCCHC12, GOLGB1, MEAF6, DENND4B, NPEPPS, HEATR5A, MAPK10, ST3GAL5, DSE, MTO1, TMBIM6, WNT9A, MINK1, SNRPB, C1orf74, ZNF668, ATPAF2, DENND4C, TTC9C, DOCK6, AK1, LAMTOR1, KLF2, PTPN7, MED4

Column: pcbi.1009459.s010.csv--Unnamed_69
Caption: **S4 Table**  The DICE Clusters.The gene clusters derived from the DICE dataset created by the GECO metric.(CSV)  Click here for additional data file
Genes (83): SNRNP200, MIS18BP1, TMX1, CYB561D1, PADI2, C1orf198, SV2A, SWT1, TRA2B, KLHL5, C15orf61, CHRNE, FCRL6, RSU1, URM1, TTC34, C18orf21, RNF130, PLK4, LZTS2, PRMT5, RNF207, RAB19, FAM8A1, ZNF664, TAGLN3, SEPTIN6, STARD9, C22orf23, ARF6, SLC1A4, DRC3, RETREG1, PDXDC1, ATP6V1C1, MANSC4, TCP11L1, TMEM62, TAF8, KANSL1, RFT1, ZNF497, MANF, SLC4A1AP, SAC3D1, TPT1, SLC10A3, MICU3, COPE, SPOCK2, TRMO, ZBTB24, TFG, ZNF280D, DUOX1, VCF2, TULP4, SNIP1, B3GNT4, FLRT1, TBC1D15, ZDHHC18, NUDT15, LIPA, CACNA2D4, APOA1, UBQLN4, ST14, CCDC121, TWNK, MGAT1, LPAR6, COQ10A, KSR1, PTPRM, LONRF3, NR1D2, RHBDF2, EPS8L1, ZBTB49, RIMKLB, TPCN1, REPS1

Column: pcbi.1009459.s010.csv--Unnamed_70
Caption: **S4 Table**  The DICE Clusters.The gene clusters derived from the DICE dataset created by the GECO metric.(CSV)  Click here for additional data file
Genes (84): LCA5L, ZNF221, DYNC2LI1, EIF4EBP2, DHRS4L2, GLIS2, PDZK1, LRRC1, CMIP, RSPH9, USP35, CHD5, RPS6KA3, DLX4, ATP8B2, CFAP73, CERS3, TBP, RTL8C, RPL28, ZBTB48, PRR14L, GALNT1, CD248, N4BP3, FHL3, GINS2, FKBP8, EMP3, VXN, GCOM1, MAGOH, ABCB10, PSMA3, TSLP, HERC2, ACAT2, ABI2, BEX2, SPHK1, GNGT2, UBXN4, SGK1, NAA30, GIMAP1, DTX4, AANAT, GNPAT, ZBTB16, INTS15, LRRC37A, C3orf52, SPDYE1, LDHAL6A, CCR9, ARSB, HAUS2, NPM3, WDR82, FBXL12, IL6R, TMEM86A, OR2B11, CSRP1, SLC68A1, FBXW4, SH3BP5, DCAF4, IFT172, DOLPP1, ADI1, EXO5, ACTR10, PPIAL4G, MATCAP2, ZCCHC10, SLC25A23, SPATA13, LYSMD2, TMEM150A, CBX3, CCDC71L, SURF2, DNAJC28

Column: pcbi.1009459.s010.csv--Unnamed_71
Caption: **S4 Table**  The DICE Clusters.The gene clusters derived from the DICE dataset created by the GECO metric.(CSV)  Click here for additional data file
Genes (83): C9orf43, AHSA1, MYL11, SPRYD3, OXNAD1, TSLIG1, GFER, GRTP1, NUP214, BCL2L10, CNNM1, ERVK3-1, SS18L1, CSF3R, C19orf25, SARAF, COMMD7, PNPO, MACROH2A1, PLPPR4, ZFP37, CALR, ACAA2, SH2D1A, EPC1, BRAT1, FBXO22, SPATA25, DCAF10, CAVIN4, CYP2C8, BLOC1S1, SMIM1, CASP8AP2, KAT7, DAZAP2, GEMIN7, GALM, MANEAL, OLA1, DACT1, MRPS30, SNX7, PBLD, B3GNT5, POU2AF1, CIMIP2A, SH3BP4, CCDC127, RNF181, FCER1A, LRRC63, ZNF691, PARP16, DIAPH1, FAM149B1, LZIC, PTMA, TET1, MLXIP, NHLRC4, HECTD4, AMY2B, RAB5A, PLBD2, BCL2A1, FOXP1, HASPIN, RELCH, MCF2L, PSPH, SERPINI1, SCAF4, DCST2, PI4K2A, TNFAIP8, MTG1, TOP2A, UNC93B1, B3GAT1, GBF1, CALM2, SERGEF

Column: pcbi.1009459.s010.csv--Unnamed_72
Caption: **S4 Table**  The DICE Clusters.The gene clusters derived from the DICE dataset created by the GECO metric.(CSV)  Click here for additional data file
Genes (83): CYTH1, CHRNA6, OSBPL2, ALKBH1, SANBR, ZNF226, SOX12, PCP4L1, CDCA7, PRKG2, AMDHD1, PEF1, BBS9, TNFSF15, LUZP1, EFHB, PLBD1, MX2, NRGN, SLC5A9, ZNF250, UQCRC2, EFNA4, ST3GAL4, AIP, CORO1C, NUDT1, ZP3, TBC1D10B, BRME1, SEPHS2, EXOC6, RPGR, SLC25A16, KHDC1, MYO1G, LEO1, ITGAV, KATNA1, CRYBG2, CISD2, C17orf113, TANC2, TMEM140, FMO5, ZBTB45, SEC24B, ANKRD61, RPS15A, TMEM237, UNC5A, CLK2, PPFIBP1, TRIM46, AMZ1, RAB8A, EIF2S3B, SAMD1, FTSJ3, RAC2, NDUFA12, POLR3G, DCUN1D2, SLC43A1, DNAJC27, FOXD2, EGLN1, DEGS1, LTO1, SLC3A1, CACNB2, ERMN, RELL1, ANKRD9, GPR150, AKAP1, ABRACL, TRAF2, ATP1B1, PHF3, CHTF8, BCL11B, DMAC1

Column: pcbi.1009459.s010.csv--Unnamed_73
Caption: **S4 Table**  The DICE Clusters.The gene clusters derived from the DICE dataset created by the GECO metric.(CSV)  Click here for additional data file
Genes (82): DPY19L2, ALOX5AP, CSTA, TJP2, DCPH1, BATF, PPP1R27, PTPDC1, SP110, ICA1L, DMAP1, NSDHL, ZFAND3, CCNA2, C12orf57, LOXL4, SENP8, TROAP, FZD8, KIF1C, RXYLT1, SLC16A4, LMAN2, BARD1, CHAD, VPS26B, CEP126, YEATS2, CDK11B, ROPN1L, B3GLCT, POLN, TPP2, NBPF11, SNN, MMP14, PARP6, SERPINH1, PAPOLG, PRDM4, IRF2BPL, DPY19L1, BCL6, TIGD2, SKOR1, NUP155, APEX2, MRPL49, DCTN5, RDH16, IL17B, ERN1, DEPTOR, TMEM268, HADH, LTA4H, COPS4, WWP1, FUBP1, FBXL15, TOR1AIP2, H2AC11, AIM2, ABI1, ARFGEF2, COL1A1, SERTAD3, VAT1, KIAA1191, COPS3, AP3B1, TMF1, RPH3AL, SCAF11, MMP23B, SLC39A1, SIRT3, CBX6, DDIT3, SMARCA4, SNW1, RPS27L

Column: pcbi.1009459.s010.csv--Unnamed_74
Caption: **S4 Table**  The DICE Clusters.The gene clusters derived from the DICE dataset created by the GECO metric.(CSV)  Click here for additional data file
Genes (81): CCZ1B, CKAP2, CAMTA2, PXYLP1, TAF5, ART3, ARID2, MRPL16, JUN, NCF1, SEC31A, TMEM192, STXBP1, DNAJB4, CENPK, TGOLN2, MCHR1, CRYL1, RIPK3, POLD4, KDM8, CETN2, ERP27, PDIA6, N4BP2L1, CLTC, CHIT1, RAB3GAP2, ZFP36L1, FGF5, SNRNP27, SLC6A12, IFIT3, METTL14, MATCAP1, MIB2, TTC33, SDF2L1, TNIP1, ALDOC, NAA60, CD2BP2, DCAF5, SLC25A51, CDK9, PDHB, RMND5B, FICD, PLCD4, BCL7A, GNE, MNS1, PKD1L1, ABLIM2, MEX3B, TRNAU1AP, ATP6V1A, GIPC3, UQCRH, RNLS, PPARD, RNF38, FAIM2, SRP54, CUZD1, RAB11FIP1, PLAAT4, RCCD1, SLC35F3, CCR2, CMTR2, KCTD10, MTA2, MRPL27, TXNIP, CPNE7, POMK, PCBP1, VCPIP1, HPS3, RAB11FIP4

Column: pcbi.1009459.s010.csv--Unnamed_75
Caption: **S4 Table**  The DICE Clusters.The gene clusters derived from the DICE dataset created by the GECO metric.(CSV)  Click here for additional data file
Genes (81): MRPS12, SH2D1B, DDR2, ZBTB47, NXPH4, EFTUD2, CLDN7, GNPTAB, CA3, BOLA1, HIRIP3, AMZ2, FBRSL1, ASB13, TIMELESS, RNF182, CPAMD8, PRELID3B, SUMO3, HYOU1, SMG8, CRADD, A2M, SLC75A1, PHF6, ENKD1, PPM1B, NIBAN1, ZBTB26, NR2C1, TNFRSF8, LPIN3, ADCY4, USP8, LRRC46, TMIGD3, REEP3, SNRPN, VAMP1, ZNF235, TLN1, MBNL2, PUS10, NBPF12, PHF12, STX17, CCDC102A, WTAP, TMEM117, CDK20, BABAM2, IPMK, ESD, DARS1, TACSTD2, BTBD10, CX3CR1, HSD17B4, SEPTIN8, CLYBL, ZNF530, CCDC184, EIF4EBP1, SLC39A6, ATXN7L1, DET1, AFF2, FAF1, TCERG1, ARPC3, TSFM, NPIPA5, CPNE9, RCBTB1, NODAL, MRS2, COMMD5, COXFA4, COQ7, TRIM39, TRAPPC14

Column: pcbi.1009459.s010.csv--Unnamed_76
Caption: **S4 Table**  The DICE Clusters.The gene clusters derived from the DICE dataset created by the GECO metric.(CSV)  Click here for additional data file
Genes (80): KLK14, SRSF7, FLT3, ELAC1, RPS6, PCBD1, NCOA5, CRTC3, GLP1R, WWC2, GCA, BSG, KPNA1, PLCB2, ADSS1, ATG2A, MORN2, CD180, ABAT, GTF2F1, PRSS53, KLHL8, SLC71A2, NUDT17, CD247, ATRAID, LRRC8A, ACOT4, A3GALT2, PYROXD1, TINCR, PNMA8A, HELB, TSSK4, VDR, POP7, CD109, CHPT1, TMEM269, PTPN9, CFAP141, SPIN2A, SULT1A2, QRICH2, SECISBP2L, SLPI, CASK, MAP7D2, ANKRD42, TWF1, ZNF570, G6PD, ARL5A, TMEM222, THOC2, ATP8B3, DENR, STAM, ZNF66, SYNM, MMAB, SORCS3, RADX, INCA1, CITED2, CSNK2A1, ZNF385A, AIFM1, DIXDC1, MPRIP, TCF12, NAT9, UBE2F, ZCCHC18, ACSL5, GREM2, GNG8, ZNF689, RPS15, UPK2

Column: pcbi.1009459.s010.csv--Unnamed_77
Caption: **S4 Table**  The DICE Clusters.The gene clusters derived from the DICE dataset created by the GECO metric.(CSV)  Click here for additional data file
Genes (79): NDUFC2, GLUD1, GTF2A2, ZNF283, RHD, SRRM5, OXER1, ZNF417, CSGALNACT1, GAMT, NBL1, ITGB2, CD83, NCAPD3, MCPH1, FKBP9, RAB4B, MADD, ADAM10, ATP1A1, MAP3K11, ENPP5, GPR173, ZSCAN16, RGPD2, CCDC89, RDH12, MED10, C1orf174, TMEM14B, COMMD1, DCUN1D3, AFAP1L1, CCDC120, UBE3A, SDCBP2, YWHAB, ORC2, KCNQ3, GSTCD, CIRSR, HPCAL1, ADGRD1, PDE2A, ZEB2, RMND5A, RFWD3, ZMAT2, ZNF511, CFAP210, CALHM2, INKA1, PRPSAP2, PDCL, OPN1SW, NOS3, LYG1, SPTBN5, PDE6D, POLE4, TNFRSF18, CCNYL1, IRS2, MTERF1, ZNF740, OPRL1, DIABLO, PITPNM1, NOP56, CCDC86, DOHH, VAPB, GTF2E2, GAREM1, PNPLA8, LSP1, ZMYM2, ZNF382, MAFF

Column: pcbi.1009459.s010.csv--Unnamed_78
Caption: **S4 Table**  The DICE Clusters.The gene clusters derived from the DICE dataset created by the GECO metric.(CSV)  Click here for additional data file
Genes (79): SEPTIN14, KBTBD8, ZNF622, USP5, NDUFS8, TEC, ZNF710, AQP3, PDGFRB, ADARB2, DNAJC13, ZNF358, BLTP1, RGS5, STAU1, SLC30A7, ZBTB2, CENPO, NFE2, DUT, CFAP68, HMGN5, DNAH17, ATP5PF, BBS4, TREML1, NEK7, ARL10, UBE2E3, GRIN3B, KLHL7, CCDC88A, LSM7, AKT3, LRRC32, TPRKB, ITPA, HAAO, ACRBP, SAFB2, F8, NELL2, TUT1, PRPF19, TREML2, WDR75, HMG20A, RAB4A, RNF220, RPRD1B, C2orf76, TAL2, WDPCP, INPP5K, KCNK7, MKLN1, TOR2A, USP39, C3, ENTPD7, GOLGA6L4, GPR52, GPRASP2, CHEK1, KRTCAP2, MAFG, ZFP69, FAABTP, NOCT, NPIPB5, NSD3, HACD4, CARHSP1, CHCHD6, SEC14L4, LAIR1, VPS26C, AMT, SNX12

Column: pcbi.1009459.s010.csv--Unnamed_79
Caption: **S4 Table**  The DICE Clusters.The gene clusters derived from the DICE dataset created by the GECO metric.(CSV)  Click here for additional data file
Genes (79): FLOT2, G0S2, SPATC1, TAF1, IL17RC, RTN2, GRIN3A, ATP5MC3, WASHC4, MAK, ZNF35, NRARP, PCCB, CENPP, ZNF287, TAF13, LSM14B, CRB3, PTDSS1, LAMB3, MLLT1, CUTA, BRCA2, RAP1GDS1, USP14, STK11, RCAN1, DDOST, OSGIN1, H2BC5, ARMCX2, KHDRBS2, ZNF75A, CIP2A, PDE9A, TWSG1, CAMKMT, NIPAL1, CLDN2, PLPBP, DPP4, SCRN3, RPS6KA4, LIMS1, DCLRE1A, CREB3L2, TSACC, NBEAL1, CNP, ITGB1, CCDC110, AMPD2, OR7D2, SLC35A5, CARS1, RBMS1, NUSAP1, HSF5, UBE3D, NCLN, C8orf88, CLSTN3, MMS19, RAB3GAP1, FGFR4, RPS24, CFAP46, PSMD2, OSMR, FBH1, EBAG9, ARHGEF6, GPRIN3, SLC48A1, TRIM56, DDX27, TRIM24, IL1RAP, SLC12A7

Column: pcbi.1009459.s010.csv--Unnamed_80
Caption: **S4 Table**  The DICE Clusters.The gene clusters derived from the DICE dataset created by the GECO metric.(CSV)  Click here for additional data file
Genes (79): KDM5B, HARS1, UHRF2, SMAGP, ZNF408, ELF3, NVL, MLH3, SYS1, PLXDC1, RPL22L1, GPHA2, UBR3, FAAH2, PLCB1, F13A1, PLIN5, DDB2, PNP, LATS1, DGLUCY, LMNA, COL9A1, FAM217A, ERI2, SLAIN1, NABP2, CSTF2, EIF2A, TAF6L, SLFN12, MUC1, IFT140, WDR83, TFDP2, ABHD1, PPP2R5D, WRNIP1, PPA2, SRGAP2C, APH1B, PRPSAP1, G6PC3, HK1, MAPDA, RAB1B, ROMO1, KCTD3, C1orf122, ERO1A, DCP1B, ZBTB46, ZFP92, ABTB1, NUTM2G, KIF23, SERPINB2, RPUSD3, EFL1, SASH1, TRIM28, CLDN1, HACL1, FSCN2, CCDC91, VASP, IL23A, PPP2R5E, BACC1, GNRH1, PIGX, CCT3, MAP10, IL24, SHROOM1, GPHRB, RHOU, INIP, SPRYD4

Column: pcbi.1009459.s010.csv--Unnamed_81
Caption: **S4 Table**  The DICE Clusters.The gene clusters derived from the DICE dataset created by the GECO metric.(CSV)  Click here for additional data file
Genes (77): TGM4, KIF11, YIPF5, NRBF2, PATJ, TTC24, UBE2L6, CTDNEP1, ALB, ZNF738, GGH, USP25, PSMG3, HERC3, NUDT11, MICOS10, TREM1, RNF25, STAMBP, ZNF514, RABL2A, NDUFS7, SOBP, TBC1D24, PRR19, HSD17B3, PHF21A, H1-2, FHIP2A, RBM25, ABCB7, SACM1L, EFNA1, RNF157, SLC13A5, ICOS, SARDH, TRPT1, MFAP3L, SMG5, NEU4, OR52K1, UTP25, UGCG, MTHFD2L, PPAN, ZCRB1, BCL2L15, CAPN2, HMGN4, FAM110A, GPER1, CYP27B1, TTYH2, USP49, GOT2, NUDT9, MBOAT1, LY6G6C, ABHD14B, HEG1, NCF2, RBM42, COMMD4, FNDC10, PRPS2, CBR4, TLCD2, RBIS, DRC5, GLB1L3, VNN1, RTKN, FCMR, CCDC85B, IDNK, TPGS2

Column: pcbi.1009459.s010.csv--Unnamed_82
Caption: **S4 Table**  The DICE Clusters.The gene clusters derived from the DICE dataset created by the GECO metric.(CSV)  Click here for additional data file
Genes (79): MID1IP1, TMEM128, RRAS, YWHAZ, CDKN1A, NEU1, HABP4, MIER3, RABL3, UACA, VCF1, PTGES3L, SRA1, ELOVL7, ERCC5, OTUD7A, AKIRIN1, CBR1, FURIN, RIC8A, NUDT19, IFT57, PHKG1, SPOP, LINGO4, ZNF518B, SLFN11, MICAL1, SLC51A, TRIP10, PLA2G4A, SLC46A3, CCDC138, KLHL27, OTUD7B, EFHC2, PARS2, TM7SF2, H3-5, DBH, CASTOR1, NOP2, HSD17B11, PCGF1, DDIAS, UBA1, ZNF621, SSBP2, RNF34, NMNAT3, LYPLAL1, TXNDC11, QKI, RPL11, PURB, CBX8, DNAH1, FRMD8, C16orf54, ZNF484, AUH, EFCAB11, STK25, NYAP1, LAMA2, FASTKD2, SCML2, SLC18B1, GAREM2, GOLIM4, NDUFS3, MVB12B, FAM53B, QDPR, ZDHHC3, COX8A, NAT8, PDCD4, CEP55

Column: pcbi.1009459.s010.csv--Unnamed_83
Caption: **S4 Table**  The DICE Clusters.The gene clusters derived from the DICE dataset created by the GECO metric.(CSV)  Click here for additional data file
Genes (77): COQ4, PARN, EIF1B, ADAM17, ZKSCAN5, GGT7, CARD19, SEC22A, RNFT2, CTBP2, GNLY, SCAF1, CCDC194, NTAQ1, VAV1, SPIDR, NR2F6, MYBL1, MTFR2, RGS2, EDARADD, CELA2B, SKP2, CYC1, JAKMIP3, CMTM7, THOC6, SMIM10L1, BYSL, ZSWIM7, ATP2A1, CCDC81, FBXO38, PPID, TENT5A, KPNA3, ASPH, ENTPD1, MED28, PEX16, NCOA2, TAMM41, B3GALT6, QSOX2, PISD, COX5B, RPS27A, MTDH, STARD4, WASHC5, DCTN2, TSR2, ZNF543, ZNF747, ZRANB2, HELQ, CDC42SE1, FNTB, AK4, ROBO3, CCR7, NGLY1, FAM219A, GPR35, SH3BGRL2, FGFRL1, GPCPD1, SCART1, CATSPERB, TBC1D2B, YEATS4, GDF9, TCF25, PARP15, TGFB1I1, CCDC150, KIF21B

Column: pcbi.1009459.s010.csv--Unnamed_84
Caption: **S4 Table**  The DICE Clusters.The gene clusters derived from the DICE dataset created by the GECO metric.(CSV)  Click here for additional data file
Genes (77): SETD6, PDXK, NPHP4, RALGPS2, CPEB4, SRF, PTPN1, DYNLL2, THAP9, WDR35, MTOR, RFXAP, ANKRD55, MRPL33, TEFM, WDR24, ZNF277, HYLS1, CD93, GBP4, TPRG1, TRAP1, DYNC2H1, PAQR8, DNAJB1, UNC80, TLK2, NXPE3, MSRA, TMEM106C, IL3, ATP6V0B, PIP4K2C, P3H4, KIF2C, CPO, PEX1, SLC2A4RG, PIGBOS1, TARM1, HIGD2A, INPPL1, GPR15, AUNIP, CCDC15, RBM4B, UBTD1, THTPA, ZNF746, RBAK, CENPH, SLC9B1, ATP5F1C, ANKRD11, POLR2A, PROM2, BMP2K, UBL7, CHST2, STON1, WDR26, RCC2, BCL2L11, ARMH1, PDS5A, FAM220A, RDH5, CCAR2, PRRT2, PDPK1, DYM, HBA2, ACADS, FAM117A, SAR1B, PHIP, CHST10

Column: pcbi.1009459.s010.csv--Unnamed_85
Caption: **S4 Table**  The DICE Clusters.The gene clusters derived from the DICE dataset created by the GECO metric.(CSV)  Click here for additional data file
Genes (75): GSPT1, ANPEP, HMCN1, ANXA11, SSH2, CASP7, DEPP1, MORC2, CCNG2, MME, PNMT, CHD1, ZNF182, RAB32, PXK, SLC12A9, C5orf63, COQ8B, SPESP1, GTF3A, SLC29A1, KDM6A, MED11, SEMA4F, EMC6, ZNF154, C5orf58, IPPK, POT1, ANGPTL1, LPIN1, ZDHHC14, VOPP1, PCCA, DLL1, SENP5, HRH2, LYSET, ARL4C, FANCD2, PLET1, SREK1, FBXW9, CEP20, ALKBH7, ZNF28, RCC1, SGO2, ZNF641, RALGDS, CCDC102B, C1RL, SUN3, TTC13, TNRC18, PNRC1, NXN, FOXJ3, MAGIX, MT-ND1, IRAK1BP1, GZF1, TYSND1, ADGRE2, RTP5, TMEM102, ZNF444, SIGLEC12, ETFDH, SMARCC1, GEM, SLCO3A1, RPL32, IL18RAP, UQCRQ

Column: pcbi.1009459.s010.csv--Unnamed_86
Caption: **S4 Table**  The DICE Clusters.The gene clusters derived from the DICE dataset created by the GECO metric.(CSV)  Click here for additional data file
Genes (74): NSMCE1, PRRT1, LAMP5, KRI1, ST3GAL2, TMCO2, TMEM81, RTL6, FBXL2, NAA38, EPG5, SHLD2, NUGGC, ZBTB5, ORMDL1, ZIK1, C7orf57, GBP6, MISP3, DDA1, COL8A1, ZBED11, SBSPON, PPP1R12C, TEX12, C1orf21, PGM2L1, DHX30, TRPC1, NAPRT, KRAS, FCF1, RGS20, LNPK, CWC25, TMEM9B, CHURC1, USP31, FBXL5, DOK7, CLASP2, IER5, OR7C1, BORCS7, NDUFAF6, PLXNA1, ALDH7A1, RBMX2, MED27, CLPP, ZUP1, KMO, DYNLT1, INPP5B, GIPC1, ZNF816, CHMP1B, NOD2, FRAT1, POLR2G, ANO6, PPP3CA, MEX3D, PSTPIP1, TSEN15, THSD1, CD86, TUFT1, KRABD4, ATP5PD, GDPD5, STPG3, KLHL36, RMC1

Column: pcbi.1009459.s010.csv--Unnamed_87
Caption: **S4 Table**  The DICE Clusters.The gene clusters derived from the DICE dataset created by the GECO metric.(CSV)  Click here for additional data file
Genes (72): STEAP4, MEX3C, ASMT, PLA2G2D, UBA3, ILF3, CPEB1, FGFBP3, MYBBP1A, HCLS1, DPP9, SRD5A3, SAP130, HYCC2, MRPS11, IPO8, MIPOL1, PFKFB4, KIAA1958, ZFP3, SF3A3, SEMA6B, PARVG, CCDC171, NPM2, ASTN2, RAB29, SH2D3A, PUS7L, CCL3L3, ZNF300, BEAN1, SLC25A25, ARL5B, PPDPF, ZNF540, WHAMM, ETS1, MAML1, ZNF764, PML, KCTD6, RPS3A, LPP, EIF3J, MYO6, CDC42EP3, MYCBPAP, PTK2, DACH1, RAB6A, CEBPG, NDUFB6, EXOSC9, FOXO3, TRANK1, RRP9, DTL, TTC12, ZNF831, ADRM1, PHACTR4, BRD2, KCNRG, RCHY1, FBXO36, ZNF676, ATL2, FTCD, RASSF6, TOB2, ZNF41

Column: pcbi.1009459.s010.csv--Unnamed_88
Caption: **S4 Table**  The DICE Clusters.The gene clusters derived from the DICE dataset created by the GECO metric.(CSV)  Click here for additional data file
Genes (70): PFN4, ZNF572, ZNF92, VN1R2, SCML4, CMTM3, HELZ, MFSD1, MLKL, MRPL53, CAB39, DUSP10, CKAP5, PRKAG1, INPP5D, NOC2L, ABCA10, CR2, DIO1, CMTM8, EIF4G1, AP3S2, HSPBP1, SLC61A1, IRF6, STOX1, WDFY2, PIGF, USP4, VBP1, INTS4, PLA2G12A, ADAMTS13, COL6A2, EXOSC2, ITGB1BP2, TMOD1, CRELD1, YIPF4, SLC9A9, UQCR10, NECTIN2, NOXRED1, YPEL4, CAPN7, TRERF1, NPIPB15, CERS6, IMPA1, LAPTM4B, ATP7A, GYPC, RPN1, CHCHD5, RIOX1, USP16, MAP3K2, LRRC4, PGBDF, PRR12, YIPF2, CCDC17, SAXO5, RASA1, DPH3, KAT14, PGM2, LIMD1, RILP, RAB8B

Column: pcbi.1009459.s010.csv--Unnamed_89
Caption: **S4 Table**  The DICE Clusters.The gene clusters derived from the DICE dataset created by the GECO metric.(CSV)  Click here for additional data file
Genes (70): RABIF, AKR1C4, VPS37A, SYMPK, IDUA, NDUFB10, FBXL17, H4C3, TAC3, ELP6, MAPK1IP1L, NFRKB, ANKRD36, SLX4IP, TRIM72, RPL7, RDH13, REEP4, RABEPK, SAMD9, UBE2E1, MTARC2, PPIP5K2, TLCD3A, POP1, TIMM29, THOP1, PLCL2, ZC3H4, USP9X, FRMD4A, KLHL6, MPV17L, STAC, SUGT1, ARHGAP27, AZIN1, IRAK1, AGBL2, IVD, SRM, PANK3, ARHGAP35, GOLGA1, L1CAM, ZFP82, RRP8, DHX34, PRAG1, ALCAM, ZNF711, FTH1, ACTG1, DUSP7, B4GALT6, CDC26, YRDC, ABCC10, ZFC3H1, MLLT11, PRELID2, ZNF7, IL13RA1, RPS26, CHRNB1, SLC46A2, UBE2D2, RB1, TFCP2L1, FBXO4

Column: pcbi.1009459.s010.csv--Unnamed_90
Caption: **S4 Table**  The DICE Clusters.The gene clusters derived from the DICE dataset created by the GECO metric.(CSV)  Click here for additional data file
Genes (69): PARVA, SFR1, PPM1D, PGBD4, ZYX, ARL6IP1, SLC22A23, STX8, BRIP1, IMMP1L, GSTM2, KCNE4, EIF3H, RNF138, DENND1A, EIF4A2, EBNA1BP2, KNSTRN, SLC22A3, VWCE, YTHDF2, MMUT, TERF2, DHFR2, CMTR1, LTBP2, SERINC2, GTF3C6, TMED9, GRAMD2B, DCAKD, RIDA, OR10AD1, MON1A, FEM1C, WBP4, TEDC1, TMEM44, KIAA1328, KLRK1, AIRE, HMBOX1, RASGEF1A, PIK3R5, RBCK1, RTN4, CNOT1, ANKDD1A, TBK1, EIF3G, DEPDC4, SQLE, ZNF599, CNR1, PTPRE, MICU2, SAMD9L, TUBGCP6, BMP1, IZUMO2, LCN8, H1-3, DPM2, DNAI2, FCGBP, IL13, BNIP2, AKTIP, SEPTIN10

Column: pcbi.1009459.s010.csv--Unnamed_91
Caption: **S4 Table**  The DICE Clusters.The gene clusters derived from the DICE dataset created by the GECO metric.(CSV)  Click here for additional data file
Genes (70): CLDN12, HIKESHI, TMEM63B, FAM171A1, C9orf85, PRMT6, CCDC93, ELOVL3, SORL1, ACTR3B, ASB16, LRRC20, NDUFA6, LOXL3, KCTD5, DGKQ, IRF7, RIC3, AKAP13, TMEM273, DGCR6L, ZNF334, SLC39A14, FOXN2, CLEC10A, ARRDC4, PAN3, SLC37A4, FAM222B, TMPPE, POLR1G, MAP3K7, MSI2, CDCA5, ZCCHC7, LCLAT1, EXOSC8, CFAP97D2, ZNF620, MMS22L, TBCC, CBX4, MRFAP1L1, CALML4, NBPF1, ATOH8, SNUPN, NT5DC2, TCF19, COG6, S1PR4, ZNF721, GHSR, APOL6, IFITM2, ALPK2, DHRSX, COMMD10, BICD1, B4GALT5, SMIM5, ABR, PRPF18, C1orf159, GPRC5B, NIPAL4, ALG8, LRRC3, CCN2, PIGO

Column: pcbi.1009459.s010.csv--Unnamed_92
Caption: **S4 Table**  The DICE Clusters.The gene clusters derived from the DICE dataset created by the GECO metric.(CSV)  Click here for additional data file
Genes (68): ZNG1A, C22orf15, IGHMBP2, RAB37, PLAC8L1, KYNU, RXFP2, AGPAT2, DSN1, DUSP1, EBP, RPUSD2, DTNB, ZNF619, KIAA0232, GLRX5, RWDD2B, CXorf38, ITIH3, ERLIN2, MRPL20, ARMC5, DPH6, SIK1, NFYB, PRELID1, CES4A, CCDC117, MED21, VMA12, ATM, DBF4B, NDUFV3, MMP21, PMFBP1, SCAMP5, CDKN2A, PGAP6, KLHDC3, CCL28, PGBD1, RTF1, DNAJC2, FEN1, HDAC8, RALY, POU5F1, TMEM170A, MOB3A, MVB12A, ABTB3, TCAP, LSM12, C3orf62, GPR183, TYW5, SMYD5, HUS1, P4HB, NUDT10, PCID2, TREH, DOK6, ZNF320, UBE2L3, DCDC2B, AP1M2, ZMAT1

Column: pcbi.1009459.s010.csv--Unnamed_93
Caption: **S4 Table**  The DICE Clusters.The gene clusters derived from the DICE dataset created by the GECO metric.(CSV)  Click here for additional data file
Genes (68): EPHB2, NR3C2, AMER1, ACBD6, GNG2, MINDY3, NET1, CDKN1C, RAB41, AGPAT3, RNF213, S100A4, SPC25, IREB2, TMEM236, IFT56, KAT6B, MRPL11, GARIN3, DYNC2I2, CCDC78, COL5A2, PPP4R2, TADA2B, CCL4L2, DOCK10, SMPD4, RPL9, TGIF2, SLC60A2, TMPRSS13, CFAP70, CCDC170, XRCC3, ZFAND2A, MED12, COLQ, TTC4, MAU2, SLC16A5, ARGLU1, TMEM41B, ELP5, ZBTB3, ADHFE1, ARID3A, AKT1, TMEM138, TRAPPC2L, KTN1, RNF113A, MARCHF9, DOP1B, PBXIP1, RAB38, SNTB1, TRAPPC8, B4GALT4, CSNK1G3, HSPA6, STAMBPL1, SEPTIN2, CHCHD4, KRTAP16-1, FAM153A, ZNF562, TMEM120A, PELP1

Column: pcbi.1009459.s010.csv--Unnamed_94
Caption: **S4 Table**  The DICE Clusters.The gene clusters derived from the DICE dataset created by the GECO metric.(CSV)  Click here for additional data file
Genes (66): MAP3K5, ATG10, GARS1, GLRX, SETD1B, LGALS12, ITGA1, ADPRM, ZNF606, PLVAP, SHKBP1, DOCK11, TJAP1, PIPOX, TOPBP1, THNSL2, AP5S1, RNF115, CYSTM1, TTLL11, SLC25A45, KLHL15, NPTX1, IQCB1, WDR17, MARCHF7, MYRF, PPIL6, THEM6, TBCEL, CD14, BCL11A, RBM8A, MAP2K5, LRIF1, TASL, FAM13A, APOO, METTL16, FBXO32, FAIM, ANKAR, THOC7, NCOR2, NBAS, LAMP1, CD320, ZFP57, ESRRA, PAXX, C17orf58, MKI67, NEK10, FEM1B, EVI5L, CSNK1D, RYBP, UPF2, B3GNT2, FASTKD4, TIMM17B, NID1, SFN, ERCC4, PHLDB3, ORC3

Column: pcbi.1009459.s010.csv--Unnamed_95
Caption: **S4 Table**  The DICE Clusters.The gene clusters derived from the DICE dataset created by the GECO metric.(CSV)  Click here for additional data file
Genes (65): CCDC122, SLC29A3, FOXK2, KIR2DL1, ZNF829, PLXDC2, CAMK4, KCNIP2, HERC6, RASL11B, MYO5A, SMC2, ASB8, DEAF1, AVPR2, RBM28, POLR1E, JAKMIP1, IRGM, PTGER4, LRRN1, RAD9B, HOXB9, FKBP15, EGR1, HNRNPA1, HLCS, KRT72, RBPMS, SLBP, APOOL, SCNN1D, ZNF644, NEB, FAM81B, COPS6, KCNA3, APOE, RETREG2, MYG1, BAIAP2, SPOPL, XXYLT1, MRPS21, GDF15, UBLCP1, CFAP95, RAB15, PRR5, CILP, KATNAL2, ZBTB21, ERGIC3, FANCA, ATP6V0A2, KIF5B, TMEM167A, GPR146, NOTCH1, COMMD3, MICAL2, SENP2, TSEN34, ITIH2, DEDD2

Column: pcbi.1009459.s010.csv--Unnamed_96
Caption: **S4 Table**  The DICE Clusters.The gene clusters derived from the DICE dataset created by the GECO metric.(CSV)  Click here for additional data file
Genes (65): CTDSP1, ALS2CL, PABIR1, ZNF23, NPC2, DTYMK, BNIP3, ARHGDIA, SMARCC2, NRSN2, EXOSC1, ACAD9, S100A10, GCC2, LSM6, MAP2K2, DCK, SLC2A13, LIX1L, SKA1, EQTN, SNX20, CARM1, GXYLT1, ADAMDEC1, TUBA4B, CATSPER1, EAF2, C2CD2, GET3, HNRNPA2B1, ENPP3, NIPBL, RASA4B, SLC25A4, ZNF529, FIBCD1, LPAR5, TMEM107, ICE2, ZBTB7B, FBLN5, EZH2, ADAM8, UBAP2, CASP6, KBTBD2, ZHX1, TLCD4, FBXO41, IRF3, BBS10, RPS19BP1, ZNF34, TMEM123, HBA1, TGFBI, AP1AR, RPL36, EGR2, DIP2A, PRNP, CAVIN3, AGFG1, KCNE5

Column: pcbi.1009459.s010.csv--Unnamed_97
Caption: **S4 Table**  The DICE Clusters.The gene clusters derived from the DICE dataset created by the GECO metric.(CSV)  Click here for additional data file
Genes (65): METRNL, PFKFB1, MORF4L2, ZMAT3, RHOG, ZNF610, STK17A, SOWAHC, GAA, RBM4, DCLRE1C, DYNLT3, ALG10, DHRS1, ZNF117, OSGIN2, RNF214, PPIA, PRMT2, SLC30A6, CDH4, CTU1, CCNT1, NR4A1, RNF121, LTB4R, FCHO1, BFSP1, ADAMTSL3, TTN, KCTD18, PAK2, EPC2, LPAR3, SKA2, ABHD8, CYSLTR1, SPEF2, MOB3B, RPTOR, COQ8A, TMEM178B, APAF1, COX7A1, CSAD, DRC2, WDR73, PSMA2, ADGRE3, TMEM223, FAM78A, HNRNPA0, MYOCOS, MBTPS1, FLVCR2, PSMB10, ANXA4, ZNF501, MORN4, CA13, SIRT7, ECHDC3, GMPPA, VIPAS39, ATP10D

Column: pcbi.1009459.s010.csv--Unnamed_98
Caption: **S4 Table**  The DICE Clusters.The gene clusters derived from the DICE dataset created by the GECO metric.(CSV)  Click here for additional data file
Genes (64): DUS3L, LBHD1, DOK2, MARCHF1, CPT1C, LIG4, AEBP2, GCH1, SLC25A30, LSM4, ZNF397, PLEKHG1, ATAD2, TMEM175, BORA, NHP2, TTPAL, TRA2A, IMPACT, CHAF1B, FTO, RNF111, TOP3A, PLEKHG3, MLLT3, HIGD1A, ZNF528, ABRAXAS2, DSC2, BET1L, LMBR1L, SPN, ATIC, SPMIP6, TRIM25, RPS2, USP18, IFIT2, RRH, PGBD2, PPP1R3B, TPBGL, LRR1, PSMA8, SMURF1, CACNB3, ATG101, FGD3, TBCA, ANAPC7, TMEM203, SPMIP4, NGDN, CRACR2B, PAQR4, DNAI4, LAMB2, LTB4R2, VTI1A, CYP3A4, ANKRD18A, ADAT3, SH3RF2, TMEM248

Column: pcbi.1009459.s010.csv--Unnamed_99
Caption: **S4 Table**  The DICE Clusters.The gene clusters derived from the DICE dataset created by the GECO metric.(CSV)  Click here for additional data file
Genes (62): H2BC8, LHFPL2, THAP2, ETNK1, MRNIP, NXF1, BUB1B, NREP, NAA16, BATF3, SLU7, CD52, COG3, UBN2, TRAPPC4, VDAC2, CCSAP, FAM50B, TTF1, MRPL40, CABYR, UQCR11, MEPCE, BLOC1S3, FLI1, PNMA5, ERCC6L, CD151, MTRES1, SPATA6, LRSAM1, AZU1, SAP30L, LDOC1, PTPRB, WDR6, PCMT1, TSC22D3, SCPEP1, DPAGT1, PTMS, TEX22, RWDD4, KIF13B, PRKCA, ZWILCH, GTPBP4, ZNF212, SAE1, PSMG4, NRIP1, RNF185, PIN1, GSAP, REM2, METTL26, SPACA9, DPPA4, OR4D1, MAJIN, CPSF2, EXOG

Column: pcbi.1009459.s010.csv--Unnamed_100
Caption: **S4 Table**  The DICE Clusters.The gene clusters derived from the DICE dataset created by the GECO metric.(CSV)  Click here for additional data file
Genes (62): RPA4, KLHL9, RIBC1, OR2C1, KRT2, DISP1, MSL2, NTN5, SMPD1, SNX33, MORC3, H2BC3, CCRL2, CD36, NRROS, BAIAP2L2, MPI, CEL, KIF27, YARS2, HVCN1, SETDB2, GHITM, YTHDF3, SLC36A4, NTMT1, ZNF793, B4GALNT4, LRRN3, BCCIP, PTPN12, CCR5, IGIP, PCGF3, RANBP10, CABLES2, CHTF18, DNAJC5B, SLC39A4, NDUFA10, LRRC75B, SPRED2, CXADR, UBL5, TMSB15B, ZNF732, CDK5, MYORG, SCAMP4, ZNFX1, NEDD1, NSRP1, BTD, HSPA12B, ARAP3, CYP2U1, TMEM11, CTBP1, PRR7, HAUS1, ZCCHC2, BAG5

Column: pcbi.1009459.s010.csv--Unnamed_101
Caption: **S4 Table**  The DICE Clusters.The gene clusters derived from the DICE dataset created by the GECO metric.(CSV)  Click here for additional data file
Genes (64): PMEPA1, RBM26, SLC16A14, COPS2, NAP1L1, MOAP1, TPST2, FMNL3, SEC16A, ACY3, USP19, NHSL2, PYM1, TMBIM4, SMYD2, TMEM204, TSHZ2, PPIL4, DUSP28, ZNF577, HPRT1, PSMB8, PRKRIP1, SKAP1, MTCL2, GLRX3, EMG1, TMEM216, BHLHE41, H4C2, RAB6B, MT-CO1, C12orf75, ECSIT, PRRG4, TRAPPC10, RPS11, SNRPF, TNFRSF10D, CEP19, CTR9, GAPVD1, PRSS36, PPARA, XPA, SCN11A, ASB6, C2orf69, COX5A, FARP1, LRP1, GDPGP1, NICOL1, NKPD1, NABP1, ALAS2, AK9, WBP1L, TIRAP, SPC24, CAT, CIROZ, ACBD3, MCM7

Column: pcbi.1009459.s010.csv--Unnamed_102
Caption: **S4 Table**  The DICE Clusters.The gene clusters derived from the DICE dataset created by the GECO metric.(CSV)  Click here for additional data file
Genes (65): ALKBH3, TASOR2, FLACC1, CNOT12, PTS, TMPRSS5, TRIM11, TMEM87B, EP400, IRF1, RNF5, RPL13A, MISFA, RAB40B, SULT1B1, COA3, SAMD8, CNIH2, PRR13, TNFSF10, SUMO2, ARIH1, CCDC136, PCNT, ANKRD49, CTDSPL2, BPNT1, NME6, CCDC141, RIPK4, SS18, KLHL28, IKBIP, ZNF780B, RBM38, MEMO1, GRIP1, PRKCSH, ACTG2, SFTPD, FAM240C, PDE4B, DYSF, GPR171, PALLD, EML4, SLC36A1, TALDO1, BTN2A2, ZNF592, KIF3A, LSM2, NBR1, CFAP45, PTGES2, SUPT4H1, DNAJA4, ZNF548, ZNF70, U2AF1, H2BC4, GAS6, EVC2, TWF2, CFL2

Column: pcbi.1009459.s010.csv--Unnamed_103
Caption: **S4 Table**  The DICE Clusters.The gene clusters derived from the DICE dataset created by the GECO metric.(CSV)  Click here for additional data file
Genes (64): SUMF2, EPB41L4A, BTBD2, PNMA3, LRIT3, ITGA5, SSBP4, ACSF2, TMSB4X, TKTL2, LRFN4, CPM, NKAPL, FN3KRP, C3orf49, SLC22A1, GDPD1, ZNF148, SLTM, CTLA4, OR3A2, ZNF490, ZNF714, ERV3-1, TMEM106A, CPNE5, UQCRB, C8orf82, HMCES, RPRD1A, CATSPERT, KPNB1, CSNK2B, ZC3H11D, DHX37, LSM1, FN3K, ZNF473, IQSEC2, ASXL2, INO80, LBH, RASL11A, BICD2, ZNF527, MPV17L2, PHKG2, LIPT2, LMTK1, WDR88, IL17RA, ZNF143, CXXC1, PPP1CC, DDX23, GATAD1, CLN3, IRS1, ANKZF1, TMTC1, MRPS7, PTCD3, NOSIP, SGPL1

Column: pcbi.1009459.s010.csv--Unnamed_104
Caption: **S4 Table**  The DICE Clusters.The gene clusters derived from the DICE dataset created by the GECO metric.(CSV)  Click here for additional data file
Genes (64): SYNE1, SLC25A19, BSCL2, CYP27A1, KCTD11, FBXL18, SUGCT, ALKAL2, EEF1A1, RFC4, TRIM61, DNA2, TCEAL2, COX18, RNF122, RPS8, NAGK, C1QBP, YES1, SLC25A26, SRP9, STIMATE-MUSTN1, COPB1, UBXN7, PTPRO, TSLIG3C, TMEM135, TCEA1, C8orf76, AP1G1, NUDT21, C4orf36, RDM1, PSD3, C6orf47, HELZ2, NANOS3, XPO4, FFAR1, PEX10, WIPI2, KCNJ2, DPEP2, LRRN2, COPG2, MACROD1, ZFP91, FAM20C, NAGS, ILRUN, BTBD9, RAP2B, KIF15, RETREG3, SLC16A13, BANF1, DPP3, ZNF765, TEX261, PHLDA3, PEX26, OTULIN, IDH3A, LINGO3

Column: pcbi.1009459.s010.csv--Unnamed_105
Caption: **S4 Table**  The DICE Clusters.The gene clusters derived from the DICE dataset created by the GECO metric.(CSV)  Click here for additional data file
Genes (63): PAK4, ZNF19, TOP1MT, CKAP4, CYP4V2, PSMA1, HEXIM2, TNFSF14, BMI1, RNF166, KCNJ1, DUSP2, ZMYM3, ZNF333, SH3BP5L, SHISA2, C1D, FBXO28, WDSUB1, TTC16, MRPL34, TM9SF2, GSE1, CNOT8, CENPN, PTTG1IP, MTF1, PHAF1, CCDC47, CRLF3, BDH2, COPS8, CCNF, BEST4, CDK8, MBD2, MRPS6, CBR3, LRRC2, SGCE, C14orf119, PRR33, CIMAP1B, ZNF782, PINLYP, MFSD8, CASP4, DNAJB14, SAAL1, FBRS, CCNL1, SENP7, APOBEC3C, ZNF160, ATXN1L, HLA-E, CIB1, NCKAP5L, TMEM177, QTGAL, NOG, ZNG1C, KRABD3
